Source: Rummagene, which extracts columns of genes from supplementary tables. Genes are given as human symbols even where the study used another organism, and not in the table's order.

Genes (7): ANO1 ARHGAP15 FAT2 MAD1L1 SORCS1 WWOX ZXDC
Column: v1.xml-Table_3-Near_gene

Paper: PMC11303595
